Paper: PMC9064538
Gene lists read by software from the paper's tables and supplementary files (Rummagene). Names were converted to human gene symbols, whatever the organism studied; row order is not kept.

Column: ECAM2022-3439656.nxml--Target_genes
Caption: miRNAs and target genes of DGBXD through which it acts on IPF was characterized (**Table 5**)  Target genes of DGBXD acting on IPF and corresponding miRNADownregulated target genesFOSADRB1VEGFAmiR-495-3pMAP2OLR1Upregulated target genesTOP2AHIF1AMMP1TP63MMP9
Genes (10): ADRB1, FOS, HIF1A, MAP2, MMP1, MMP9, OLR1, TOP2A, TP63, VEGFA

Column: ECAM2022-3439656.nxml--Target_genes_1
Genes (26): BMAL2, C1R, CAPN5, CDH2, CHPF, CLDN1, CLU, CRABP2, CRLF1, FJX1, HIF1A, HMGA2, ITGB3, KCNN4, MAP1A, MMP2, MMP9, MTHFD2, NCS1, OTX1, PCDH7, PDK1, RAB3B, SAMD11, SCARA3, SOX2
